Paper: PMC4342772
Source: Rummagene, which extracts columns of genes from supplementary tables. Genes are given as human symbols even where the study used another organism, and not in the table's order.

Column: humu0036-0175-sd1.xlsx-Supp_Table_S1_rd_pocket-Supp_Table_S1_Canonical_RD_Pocket_Variants_generated_using_v69_of_COSMIC
Caption: example query 15 on the “Canonical RD Pocket” motif, located at http://vulcan.cs.uga.edu/prokino/query/Q15 or in **Supp. Table S1**  Supp. Table S1. Canonical RD Pocket Variants generated using v69 of COSMIC
Genes (12): CHUK, FER, IKBKB, MAPK1, MAPK11, MAPK7, MAPK8, MAPKAPK2, NLK, PRKG2, SGK1, SGK3

Column: humu0036-0175-sd2.xlsx-Supp_Table_S2_ke_salt_bridge-Supp_Table_S2_KE_Salt_Bridge_variants_generated_using_v69_of_COSMIC
Caption: have somatic variants sequenced at both positions, but these were detected in distinct samples (**Supp. Table S2**)  Supp. Table S2. KE Salt Bridge variants generated using v69 of COSMIC
Genes (43): BMP2K, CAMKK2, CASK, CDK4, CDK7, CSNK2A2, EGFR, EPHA2, EPHA3, EPHA4, EPHB2, ERBB3, ERBB4, GRK3, GRK6, GUCY2F, INSRR, IRAK3, KIT, KSR1, LIMK1, LYN, MAK, MAP2K6, PASK, PDGFRB, PEAK1, PKD1, PLK3, PRKCG, PRKG1, PTK2B, RIPK4, RPS6KA6, SBK2, SGK2, STK11, STK17A, STK3, STK31, TGFBR1, TGFBR2, VRK2

Column: humu0036-0175-sd3.xlsx-Supp_Table_S3_rspine-Supp_Table_S3_Regulatory_Spine_Variants_generated_using_v69_of_COSMIC
Caption: information, we predict that the asparagine variants observed at position p.D220, as in TGFBR2 (**Supp. Table S3**)  Supp. Table S3. Regulatory Spine Variants generated using v69 of COSMIC
Genes (91): ABL1, ACVR1B, ALK, AURKA, AXL, BMPR1A, BMPR1B, BMPR2, BMX, BRAF, BUB1, CAMK4, CAMKK1, CDK2, CDK5, CDKL1, CSF1R, CSK, DAPK2, DYRK1A, DYRK3, EGFR, EIF2AK1, EPHA1, EPHA3, EPHA4, EPHA5, EPHB1, EPHB2, EPHB3, ERBB4, FGFR3, FLT1, FRK, GRK6, GSK3B, HCK, HIPK1, HIPK2, IKBKB, ITK, KIT, LCK, LIMK1, LTK, MAP2K1, MAP2K4, MAP2K6, MAP3K3, MAPK8, MAPK9, MAPKAPK5, MARK3, MET, NEK4, NLK, NTRK3, NUAK1, PDGFRA, PHKG1, PKD2, PLK1, PLK2, PRKCD, PRKCG, PRKG1, PRKG2, PTK2, PTK2B, PTK6, RAF1, RIPK4, ROCK1, ROR1, RPS6KA3, RPS6KA6, SBK1, SBK2, STK10, STK11, STK17A, STK31, TEK, TESK1, TGFBR1, TGFBR2, TIE1, TYK2, VRK2, WNK3, ZAP70

Column: humu0036-0175-sd4.xlsx-Supp_Table_S4_cspine-Supp_Table_S4_Catalytic_Spine_Variants_generated_using_v69_of_COSMIC
Caption: Our queries also reveal recurrent variants in the C-spine (Fig.4A and **Supp. Table S4**)  Supp. Table S4. Catalytic Spine Variants generated using v69 of COSMIC
Genes (135): ABL1, ACVR1, ACVR1B, AKT3, ALK, AURKA, AXL, BMPR1B, BMPR2, BRAF, BRSK1, BUB1, BUB1B, CAMK1D, CAMK2D, CAMKK1, CAMKK2, CAMKV, CDK10, CDK5, CDK7, CDK8, CDKL1, CDKL5, CHEK2, CILK1, CIT, CLK4, CSK, DAPK2, DCLK1, DCLK2, DYRK1B, DYRK3, DYRK4, EGFR, EPHA1, EPHA3, EPHA5, EPHA7, EPHA8, EPHB1, EPHB3, ERBB2, ERBB3, ERBB4, FES, FGFR4, FLT1, FLT3, FYN, GRK1, GSK3A, GSK3B, HCK, IKBKE, IRAK2, IRAK3, JAK1, JAK3, KIT, LATS1, LATS2, LIMK1, LRRK2, MAP2K1, MAP2K7, MAP3K3, MAP3K9, MAPK1, MAPK7, MAPK8, MAST1, MELK, MERTK, MET, MKNK1, MYO3A, MYT1, NEK7, NEK8, NLK, NUAK1, PAK1, PAK2, PAK5, PAK6, PASK, PDGFRA, PEAK1, PHKG2, PIM1, PKD2, PLK1, PLK2, PLK3, PLK4, POMK, PRKACA, PRKACB, PRKCG, RAF1, RET, RIPK4, ROR2, RPS6KA2, RPS6KA3, RPS6KA5, RPS6KA6, RSKR, RYK, SBK1, SBK2, SGK1, SGK3, SRPK3, STK10, STK17A, STK24, STK25, STK3, STK31, SYK, TEC, TESK1, TGFBR1, TLK2, TNIK, TNK1, TSSK1B, TSSK4, VRK2, WNK1, WNK2, WNK3
